Paper: PMC6434539
Source: Rummagene, which extracts columns of genes from supplementary tables. Genes are given as human symbols even where the study used another organism, and not in the table's order.

Column: ECE3-9-3141-s003.xlsx-sample_data-Locality; ECE3-9-3141-s005.docx-0-Unnamed_0; ECE3-9-3141-s004.docx-0-Neutral_Loci
Caption: from 11 estuarine localities in the Atlantic and Gulf (Figure 1; Supporting information Table **S1**)  Click here for additional data file
Genes (7): AMH, SH3BP5, LYVE1, TCFL5, ENPEP, WAS, FGFR1
